Gene lists read by software from the paper's tables and supplementary files (Rummagene). Names were converted to human gene symbols, whatever the organism studied; row order is not kept.

Genes (2226): A1BG, A2ML1, AACS, AASDHPPT, ABCD3, ABCE1, ABCF1, ABCG2, ABHD11, ABHD14A, ABHD14B, ABI1, ABR, ABRACL, ACAA1, ACAA2, ACAD8, ACADS, ACADSB, ACADVL, ACAN, ACAT1, ACAT2, ACBD3, ACIN1, ACLY, ACO1, ACO2, ACOT7, ACOT8, ACP1, ACP5, ACP6, ACSF2, ACSL3, ACSL4, ACTB, ACTBL2, ACTG2, ACTL6A, ACTN1, ACTN2, ACTN4, ACTR10, ACTR1A, ACTR2, ACTR3, ACYP1, ADAM10, ADAM15, ADAM17, ADAM19, ADAM9, ADAMTS12, ADAMTS16, ADAMTS3, ADAMTS7, ADD1, ADD3, ADGRG1, ADGRL3, ADIPOQ, ADK, ADM, ADPGK, ADSL, AEBP1, AFAP1, AFAP1L2, AFDN, AFM, AFP, AGFG1, AGK, AGL, AGPAT1, AGRN, AHCY, AHCYL2, AHNAK, AHSA1, AIF1L, AIFM1, AIMP2, AIP, AK2, AK3, AKAP11, AKAP13, AKAP3, AKR1A1, AKR1B1, AKT1S1, ALAD, ALB, ALCAM, ALDH16A1, ALDH18A1, ALDH1A3, ALDH1L2, ALDH2, ALDH3A1, ALDH6A1, ALDH7A1, ALDH9A1, ALDOA, ALDOC, ALOX12B, ALOXE3, AMBP, AMPD2, ANKFY1, ANO10, ANO6, ANP32A, ANP32E, ANXA1, ANXA11, ANXA3, ANXA4, ANXA5, ANXA6, ANXA7, AP1B1, AP1G1, AP1M2, AP1S2, AP2A1, AP2A2, AP2B1, AP2S1, AP3B1, AP3D1, AP3M1, AP4S1, APEH, API5, APLP2, APMAP, APOA2, APOB, APOC3, APOD, APOE, APOH, APOM, APOO, APP, APPL1, ARCN1, AREG, ARF4, ARF6, ARFGAP3, ARFGEF1, ARFIP1, ARG1, ARHGAP1, ARHGAP17, ARHGDIA, ARHGEF1, ARHGEF2, ARHGEF7, ARL6IP1, ARL6IP5, ARL8B, ARMC10, ARMC8, ARPC1B, ARPC2, ARPC3, ARPC5, ARSA, ARSB, ASAH1, ASIP, ASL, ASNS, ASPN, ASPRV1, ASRGL1, ATAD1, ATG3, ATIC, ATL3, ATOX1, ATP1A1, ATP1B1, ATP2A2, ATP2A3, ATP2B1, ATP5F1A, ATP5F1B, ATP5F1D, ATP5PB, ATP5PD, ATP5PF, ATP5PO, ATP6AP1, ATP6AP2, ATP6V0A1, ATP6V0D1, ATP6V1A, ATP6V1B2, ATP6V1D, ATP6V1E1, ATP6V1G1, ATP6V1H, ATXN2L, AXL, B2M, B3GAT3, B3GLCT, B3GNT7, B3GNT8, B4GALT1, B4GALT4, B4GALT5, BAG3, BAG6, BANF1, BAX, BCAM, BCCIP, BCL2L2, BCLAF1, BDH1, BGN, BIN1, BIRC6, BLMH, BLVRB, BLZF1, BMI1, BMP1, BMP2K, BPNT1, BROX, BSG, BTD, BTN1A1, BUB3, BYSL, BZW1, BZW2, C1QBP, C1R, C7, CA8, CAB39, CACYBP, CALD1, CALM2, CALR, CALU, CAMK2D, CAND1, CANT1, CANX, CAP1, CAPG, CAPN1, CAPN2, CAPN7, CAPNS1, CAPRIN1, CAPZA2, CARHSP1, CARS1, CASK, CASP14, CASP3, CASP7, CAST, CAT, CAV1, CBS, CBX1, CBX3, CBX5, CC2D1A, CCAR2, CCBE1, CCDC43, CCDC80, CCL20, CCN1, CCN2, CCN3, CCT3, CCT4, CCT5, CCT6A, CCT7, CCT8, CD109, CD14, CD2AP, CD44, CD46, CD47, CD58, CD59, CD63, CD81, CD9, CDA, CDC37, CDC42, CDCP1, CDH1, CDH11, CDH13, CDH2, CDH5, CDH6, CDK6, CDSN, CDV3, CEMIP, CENPF, CEP170, CEP192, CEP55, CFAP210, CFD, CFL1, CFL2, CHCHD3, CHD5, CHGA, CHI3L1, CHIA, CHL1, CHMP1A, CHMP4B, CHORDC1, CHP1, CHPF, CHST14, CHST3, CIAO1, CIAPIN1, CIB1, CIRBP, CKAP4, CKAP5, CLDN6, CLEC3B, CLIC1, CLIC4, CLIC5, CLINT1, CLIP1, CLNS1A, CLSTN1, CLTB, CLTC, CLUH, CMAS, CMBL, CNBP, CNDP2, CNN1, CNN2, CNN3, CNNM3, CNOT1, CNOT12, CNP, CNPY2, COG2, COG3, COL11A1, COL12A1, COL14A1, COL15A1, COL17A1, COL18A1, COL1A1, COL2A1, COL3A1, COL4A1, COL4A2, COL4A3, COL5A1, COL5A2, COL6A1, COL6A2, COL6A3, COL7A1, COL8A1, COLGALT1, COPA, COPB1, COPB2, COPE, COPG2, COPS2, COPS3, COPS4, COPS5, COPZ1, COPZ2, CORO1B, CORO1C, COTL1, COXFA4, CP, CPB1, CPB2, CPM, CPN1, CPNE1, CPNE3, CPOX, CPQ, CPSF6, CPT1A, CPXM1, CRABP1, CRABP2, CREBRF, CREG1, CRIM1, CRIP2, CRISPLD2, CRK, CRMP1, CRTAC1, CRTAP, CRYAB, CRYBG1, CRYL1, CRYZ, CRYZL1, CS, CSAD, CSDE1, CSE1L, CSF1, CSK, CSN1S1, CSN2, CSNK1A1, CSNK2A1, CSNK2A2, CSNK2B, CSPG4, CSRP2, CST3, CST6, CTBP2, CTH, CTHRC1, CTNNB1, CTNNBL1, CTNND1, CTPS1, CTSA, CTSB, CTSC, CTSD, CTSF, CTSH, CTSK, CTSL, CTSO, CTSZ, CTTN, CTTNBP2NL, CUL1, CUL2, CUL3, CUL4B, CUTA, CXADR, CXCL16, CYFIP1, CYFIP2, CYRIB, CYTH3, CZIB, DAD1, DAG1, DAPK3, DARS1, DAZAP1, DBN1, DBNL, DCBLD2, DCHS1, DCN, DCPS, DCTN1, DCTN2, DCTN3, DCTN4, DCTPP1, DDB1, DDOST, DDR1, DDRGK1, DDX1, DDX17, DDX21, DDX31, DDX39A, DDX39B, DDX3X, DDX42, DDX46, DDX5, DDX6, DEK, DENR, DERA, DERL1, DFFA, DHDH, DHFR, DHODH, DHPS, DHRS1, DHRS11, DHRS7, DHX15, DHX36, DHX9, DIAPH1, DIP2B, DKC1, DLAT, DLD, DLG1, DLST, DNAJA2, DNAJB1, DNAJB11, DNAJB4, DNAJB9, DNAJC10, DNAJC2, DNAJC3, DNAJC7, DNASE1L1, DNASE2, DNM1L, DNM2, DNPEP, DOCK1, DOCK7, DOHH, DPH5, DPM1, DPP3, DPP9, DPT, DPYSL2, DPYSL3, DR1, DRAP1, DRG1, DRG2, DSC1, DSC2, DSC3, DSG1, DSG2, DSG3, DSP, DTYMK, DUT, DYNC1H1, DYNC1I2, DYNC1LI2, DYNC2H1, DYNLL1, DYNLRB1, DYNLT1, ECE1, ECHDC1, ECHS1, ECM1, ECPAS, EDC4, EDIL3, EDN1, EEA1, EEF1A1, EEF1A2, EEF1B2, EEF1E1, EEF1G, EEF2, EFEMP1, EFEMP2, EFHD2, EFL1, EFNA1, EFNA5, EFNB1, EFTUD2, EGFLAM, EGFR, EHD1, EHD2, EHD4, EIF1, EIF1AX, EIF2A, EIF2AK2, EIF2B1, EIF2B2, EIF2B3, EIF2B4, EIF2B5, EIF2S1, EIF2S3, EIF3M, EIF4A2, EIF4A3, EIF4E, EIF4G1, EIF4G2, EIF4H, EIF5, EIF5A, EIF5B, ELAVL1, ELMO3, ELOB, ELP1, ELP3, EMC1, EMD, EMG1, EMILIN1, EML2, EML4, ENAH, ENO1, ENO3, ENOPH1, ENPP1, ENPP4, ENPP5, EPB41, EPB41L3, EPCAM, EPHA4, EPHB4, EPM2AIP1, EPN2, EPPK1, EPS15, EPS15L1, ERAP1, ERAP2, ERBIN, ERGIC1, ERLIN2, ERMP1, ERO1A, ERP29, ERP44, ESD, ESM1, ESYT1, ESYT2, ETFB, ETHE1, EVPL, EWSR1, EXOC7, EXOSC5, EXT2, EZR, F11R, F2, F3, F5, F7, F9, FABP3, FABP5, FAHD2A, FAM114A1, FAM120A, FAM3C, FAP, FARP1, FARSA, FARSB, FASN, FAT1, FAT2, FAU, FBL, FBLIM1, FBLN1, FBLN5, FBLN7, FBN1, FBN2, FBXO22, FETUB, FGA, FGB, FGFR1, FH, FHL1, FHL2, FHL3, FIBIN, FIS1, FJX1, FKBP10, FKBP11, FKBP1A, FKBP2, FKBP3, FKBP4, FKBP7, FKBP9, FLII, FLNA, FLNB, FLNC, FLOT1, FLOT2, FLRT2, FLRT3, FMOD, FMR1, FN1, FNDC1, FNTA, FNTB, FOLR2, FREM2, FRYL, FST, FSTL1, FTL, FUBP1, FUBP3, FUCA1, FUCA2, FURIN, FUT8, FXYD5, G3BP1, G3BP2, G6PD, GAA, GALC, GALE, GALK1, GALM, GALNS, GALNT1, GALNT16, GALNT2, GALNT3, GAN, GAPDH, GAPVD1, GAR1, GARS1, GART, GATD3, GBA1, GBE1, GC, GCA, GCLC, GCLM, GCN1, GCNT3, GDF15, GDI1, GDI2, GFPT1, GFPT2, GFUS, GGCT, GGH, GGTA1, GIPC1, GK2, GLA, GLB1, GLDN, GLG1, GLI2, GLIPR2, GLO1, GLRX, GLRX3, GLS, GLT8D1, GLUD1, GLUL, GM2A, GMDS, GMFB, GMPPA, GMPPB, GMPS, GNA11, GNA13, GNAI2, GNAI3, GNAQ, GNB1, GNE, GNG12, GNG2, GNL1, GNPDA1, GNPDA2, GNPNAT1, GNPTG, GNS, GOLGA1, GOLGA3, GOLGA5, GOLGA7, GOLGB1, GOLM1, GORASP2, GOT1, GOT2, GP2, GPA33, GPC4, GPHN, GPI, GPLD1, GPRC5A, GPS1, GPT2, GPX8, GRB2, GRIA4, GRN, GRPEL1, GSDMA, GSK3B, GSN, GSPT1, GSR, GSS, GSTM3, GSTP1, GTF2IRD1, GXYLT1, GYG1, GYG2, GYS1, H2AZ1, H6PD, HABP2, HADH, HADHA, HADHB, HAGH, HAL, HARS1, HAT1, HBB, HBEGF, HDAC2, HDDC2, HDGF, HDGFL2, HDHD2, HDLBP, HEATR3, HEATR5A, HEBP1, HEBP2, HECTD1, HEXA, HGS, HHIPL1, HHIPL2, HIBADH, HID1, HIVEP3, HK1, HK2, HMGCL, HMGCS1, HMGN3, HMGN5, HMOX2, HNRNPA2B1, HNRNPA3, HNRNPAB, HNRNPC, HNRNPDL, HNRNPH1, HNRNPH3, HNRNPL, HNRNPM, HNRNPR, HOOK3, HP1BP3, HPCAL1, HPX, HS1BP3, HSD17B10, HSD17B12, HSD17B4, HSDL2, HSP90AB1, HSP90B1, HSPA12A, HSPA13, HSPA14, HSPA2, HSPA4, HSPA5, HSPA8, HSPA9, HSPB1, HSPB6, HSPB8, HSPBP1, HSPD1, HSPG2, HSPH1, HTRA1, HTT, HUWE1, HYI, HYOU1, IAH1, IARS1, IDE, IDH1, IDH2, IDH3A, IDH3B, IDH3G, IDI1, IDS, IDUA, IFI30, IGF1, IGF2, IGF2BP1, IGF2BP2, IGF2BP3, IGFBP2, IGFBP3, IGFBP4, IGFBP5, IGFBP6, IGFBP7, IGSF5, IL1RAP, IL1RN, IL6, ILF2, ILF3, ILK, IMMT, IMPA1, INF2, INHBA, INPP4A, IPO4, IPO5, IPO7, IPO8, IPO9, IQGAP1, IQGAP3, ISOC1, IST1, ISYNA1, ITCH, ITGA1, ITGA2, ITGAV, ITGB1, ITGB3, ITGB4, ITGB5, ITGB6, ITIH1, ITIH2, ITIH3, ITIH4, ITM2B, JAG1, JCHAIN, JPT1, JUP, KARS1, KHDRBS1, KHSRP, KIF23, KIF2A, KIF3A, KIF5B, KLC1, KLC2, KLC4, KLKB1, KNG1, KNTC1, KPNA1, KPNA2, KPNA3, KPNA4, KPNA6, KPNB1, KRT10, KRT12, KRT13, KRT20, KRT23, KRT24, KRT25, KRT35, KRT36, KRT4, KRT78, KRT79, KRT8, KRT80, KTN1, L1CAM, LALBA, LAMA3, LAMA4, LAMA5, LAMB1, LAMB3, LAMC1, LAMC2, LAMP1, LAMP2, LAMTOR2, LAMTOR3, LANCL1, LAP3, LARP1, LARP4, LARP7, LARS1, LASP1, LBP, LCN2, LCP1, LDHA, LDHAL6B, LDHB, LDLR, LGALS1, LGALS3, LGALS3BP, LGALS7, LGMN, LIF, LIMD1, LIMS1, LIN7C, LIPA, LIPG, LLGL1, LLGL2, LMAN1, LMAN2, LMNA, LMNB1, LMNB2, LMO7, LNPEP, LONP1, LOX, LOXL2, LOXL3, LOXL4, LPCAT1, LPCAT3, LPL, LPO, LPP, LRG1, LRP1, LRPAP1, LRPPRC, LRRC40, LRRC47, LRRC57, LRRC59, LRRC8A, LRRFIP1, LRRFIP2, LSS, LTA4H, LTBP1, LTBP2, LTBP3, LTBP4, LTF, LUC7L, LUC7L3, LUM, LUZP1, LUZP2, LXN, LY96, LYPD3, LYPLA1, LZIC, LZTFL1, MACF1, MAMDC2, MAN1A1, MAN2A1, MAN2B1, MANBA, MANF, MAP1A, MAP1B, MAP1S, MAP2K1, MAP2K3, MAP4, MAP4K4, MAPK1, MAPK3, MAPRE1, MAPRE3, MARS1, MAT2A, MAT2B, MATN2, MATR3, MBNL1, MBNL3, MCCC2, MCFD2, MCM2, MCM3, MCM4, MCM5, MCM6, MCM7, MDH1, MDH2, MDK, ME1, MECR, MEMO1, MESD, MET, METAP2, METRNL, MFAP5, MFGE8, MGAT1, MGAT2, MGAT5, MGP, MIA3, MICAL1, MIEN1, MIF, MINPP1, MLEC, MMAB, MMP1, MMP12, MMP13, MMP14, MMP2, MMP28, MMP3, MMP9, MOB1B, MON2, MOV10, MPI, MPO, MPP1, MPZL1, MRC2, MRI1, MRPS27, MSLN, MSN, MST1, MTA2, MTAP, MTCH2, MTDH, MTHFD1, MTHFD1L, MTMR9, MTREX, MUC1, MUC20, MVB12A, MVD, MVP, MXRA5, MYADM, MYBBP1A, MYDGF, MYEF2, MYH10, MYH14, MYH9, MYL3, MYL9, MYO18A, MYO1A, MYO1C, MYO1D, MYO1E, MYO3B, MYO6, MYOF, MYPN, NAA15, NACA, NAE1, NAGA, NAGK, NAGLU, NAMPT, NANS, NAP1L1, NAP1L4, NAPA, NAPG, NAPRT, NARS1, NASP, NAXD, NCALD, NCAM1, NCBP1, NCCRP1, NCEH1, NCK1, NCKAP1, NCLN, NDNF, NDRG1, NDRG2, NDRG3, NDUFA10, NDUFA2, NDUFA9, NDUFB10, NDUFB11, NDUFB4, NDUFC2, NDUFS1, NDUFS3, NDUFS4, NDUFS8, NDUFV1, NDUFV2, NECAP1, NEDD4, NEDD8, NEFH, NEK7, NEO1, NES, NEU1, NFKB2, NFYC, NGLY1, NHERF1, NHLRC2, NHLRC3, NHP2, NIBAN2, NID1, NID2, NIPAL1, NIPSNAP1, NIT1, NIT2, NLN, NMRAL1, NMT1, NNT, NOL9, NONO, NOP2, NOP56, NOP58, NOTCH2, NPC1, NPC2, NPEPL1, NPEPPS, NPLOC4, NPM1, NPPB, NPTN, NQO1, NRAS, NRBP1, NRCAM, NRDC, NRP1, NRP2, NSDHL, NSF, NSFL1C, NT5C2, NT5E, NTAN1, NTPCR, NUCB1, NUCB2, NUCKS1, NUCLEOLIN, NUDC, NUDT21, NUDT5, NUDT9, NUFIP2, NUMA1, NUP93, NUP98, NUTF2, NXN, OAT, OGA, OGDH, OGN, OLA1, OPA1, OPTN, OS9, OSBP, OSBP2, OSBPL11, OSBPL9, OSTC, OSTF1, OTUB1, OXCT1, OXSR1, P3H1, P3H2, P3H4, P4HA1, P4HA2, PA2G4, PABPC1, PABPC1L, PABPC4, PAFAH1B2, PAFAH1B3, PAICS, PAIP1, PAK1, PAK2, PAM, PAMR1, PAPSS2, PARK7, PARP1, PARP4, PARVA, PC, PCBP1, PCBP2, PCDH1, PCDH10, PCK2, PCMT1, PCNA, PCOLCE, PCOLCE2, PCSK1, PCSK1N, PCSK6, PCYOX1, PCYOX1L, PCYT1A, PDAP1, PDCD10, PDCD5, PDCD6, PDCD6IP, PDCL3, PDE5A, PDE6D, PDGFB, PDHA1, PDHB, PDIA3, PDIA4, PDIA5, PDIA6, PDLIM1, PDLIM2, PDLIM5, PDXDC1, PEA15, PEF1, PEG10, PELO, PEPD, PFAS, PFDN1, PFDN2, PFDN5, PFDN6, PFKL, PFKM, PFKP, PFN1, PGAM1, PGAM2, PGD, PGLS, PGM1, PGM2, PGM3, PGP, PGRMC2, PHAX, PHB1, PHB2, PHF5A, PHGDH, PHPT1, PICALM, PIGR, PIH1D1, PIN1, PITPNA, PITPNB, PKM, PKN2, PKP2, PKP3, PLAA, PLAT, PLAU, PLAUR, PLBD1, PLBD2, PLCB3, PLCD1, PLD3, PLEC, PLEK, PLG, PLIN3, PLOD1, PLOD2, PLOD3, PLP2, PLS1, PLS3, PLSCR3, PLTP, PLXDC2, PLXNA2, PLXNB2, PMPCA, POF1B, POFUT1, POFUT2, PON2, POSTN, PPA1, PPA2, PPAT, PPFIBP1, PPIB, PPIC, PPID, PPIE, PPIG, PPIH, PPIL1, PPIL3, PPL, PPM1F, PPM1G, PPME1, PPP1CA, PPP1CB, PPP1R12A, PPP1R2, PPP1R7, PPP1R9B, PPP2CA, PPP2R1A, PPP2R1B, PPP2R2A, PPP2R5D, PPP3CC, PPP4C, PPP4R1, PPP5C, PPP6C, PPT1, PPT2, PRADC1, PRAF2, PRCP, PRDX1, PRDX2, PRDX3, PRDX4, PRDX5, PRDX6, PREB, PREP, PRKAA1, PRKACA, PRKACB, PRKAG2, PRKAR1A, PRKAR2A, PRKCD, PRKCI, PRKCSH, PRMT1, PRMT5, PROCR, PROS1, PRP4K, PRPF19, PRPF4, PRPF40A, PRPF8, PRPS1, PRPS1L1, PRPSAP2, PRRC1, PRRC2C, PRSS22, PRSS23, PRSS35, PRUNE1, PRXL2A, PSAP, PSAT1, PSMA1, PSMA2, PSMA3, PSMA4, PSMA5, PSMA6, PSMA7, PSMA8, PSMB1, PSMB2, PSMB3, PSMB4, PSMB5, PSMB7, PSMB8, PSMC1, PSMC2, PSMC3, PSMC4, PSMC5, PSMC6, PSMD1, PSMD11, PSMD12, PSMD13, PSMD2, PSMD3, PSMD4, PSMD5, PSMD6, PSMD7, PSMD8, PSMD9, PSME1, PSME2, PSME3, PSMG2, PSMG4, PSPC1, PSPH, PTBP1, PTER, PTGDS, PTGFRN, PTGR1, PTK2, PTK7, PTMA, PTPA, PTPN11, PTPRF, PTPRK, PTRH2, PTTG1IP, PTX3, PUF60, PURA, PURB, PVR, PYCR1, PYGB, PYGL, PYM1, QARS1, QDPR, QPCT, QSOX1, RAB11B, RAB14, RAB15, RAB18, RAB21, RAB22A, RAB25, RAB2A, RAB2B, RAB31, RAB3GAP2, RAB4B, RAB5A, RAB5B, RAB6A, RAB7A, RAB8A, RABGGTA, RABGGTB, RAC1, RAD23A, RAD23B, RALY, RAN, RANBP1, RANBP3, RANGAP1, RAP1A, RAP1B, RAP1GDS1, RAP2B, RAP2C, RARRES1, RARRES2, RARS1, RASA1, RBBP4, RBBP7, RBM3, RBM39, RBM8A, RBMX, RBP4, RCC1, RCC2, RCN2, RDX, REEP5, REXO2, RHEB, RHOB, RHOC, RHPN2, RIC8A, RIDA, RILPL1, RIN1, RND3, RNPS1, ROCK2, RP2, RPA1, RPA2, RPL10A, RPL11, RPL18, RPL21, RPL22, RPL23, RPL24, RPL26L1, RPL27, RPL27A, RPL28, RPL29, RPL3, RPL31, RPL32, RPL34, RPL36, RPL36AL, RPL4, RPL7A, RPL8, RPLP0, RPLP2, RPS10, RPS11, RPS12, RPS13, RPS14, RPS17, RPS18, RPS2, RPS20, RPS21, RPS23, RPS25, RPS27A, RPS27L, RPS28, RPS3, RPS5, RPS6, RPS7, RPS8, RPS9, RRAGB, RRAGC, RRAS, RRAS2, RRBP1, RRM1, RSL1D1, RSU1, RTCA, RTCB, RTN2, RTN3, RTRAF, RUVBL1, RUVBL2, S100A10, S100A13, S100A14, S100A16, S100A2, S100A4, S100B, SAE1, SAP30BP, SAR1A, SAR1B, SARNP, SARS1, SBDS, SBSPON, SCAMP3, SCFD1, SCFD2, SCLY, SCPEP1, SCRIB, SCRN1, SCRN3, SCYL2, SDCBP, SDF2L1, SDF4, SDHA, SDR9C7, SEC13, SEC16A, SEC22B, SEC23A, SEC23B, SEC23IP, SEC24A, SEC24B, SEC24C, SEC24D, SEC31A, SEC61A1, SELENBP1, SEMA3A, SEMA3C, SEMA4B, SEMA7A, SENP3, SENP6, SEPHS1, SEPTIN11, SEPTIN2, SEPTIN5, SEPTIN6, SEPTIN7, SEPTIN8, SEPTIN9, SERBP1, SERPINA10, SERPINA5, SERPINB1, SERPINB5, SERPINE1, SERPINE2, SERPINF1, SERPINF2, SERPING1, SERPINH1, SERPINI1, SET, SETD3, SETD7, SF1, SF3A1, SF3A3, SF3B1, SF3B2, SF3B3, SF3B4, SF3B6, SFN, SFPQ, SFXN1, SFXN3, SGCD, SGCE, SGSH, SGTA, SH3BGRL, SH3GL1, SH3GLB1, SHISA4, SHMT2, SHTN1, SIAE, SIL1, SIRT2, SIRT5, SKIC3, SKIC8, SLAMF7, SLC12A2, SLC12A4, SLC1A5, SLC25A11, SLC25A12, SLC25A3, SLC25A4, SLC25A5, SLC29A1, SLC38A10, SLC38A2, SLC39A10, SLC3A2, SLC44A1, SLC44A2, SLIT2, SLK, SMAD2, SMARCA1, SMC3, SMOC1, SMPD1, SMURF2, SMYD5, SNAP23, SND1, SNRNP200, SNRNP70, SNRPA1, SNRPB, SNRPC, SNRPD1, SNRPD2, SNRPD3, SNRPF, SNU13, SNX1, SNX2, SNX24, SNX3, SNX4, SNX5, SNX6, SNX9, SOD2, SOD3, SORBS3, SORD, SORT1, SPAG9, SPARC, SPARCL1, SPCS2, SPECC1L, SPINK5, SPINT1, SPOCK1, SPOCK2, SPON1, SPR, SPTAN1, SPTBN1, SPTLC1, SPTLC2, SQSTM1, SRC, SRGN, SRI, SRM, SRP14, SRP54, SRP68, SRP72, SRPRA, SRPX, SRPX2, SRRM1, SRRT, SRSF1, SRSF11, SRSF3, SRSF6, SRSF7, SRSF9, SRXN1, SSR3, SSR4, SSRP1, SSU72, ST13, ST14, ST3GAL1, ST8SIA4, STAM, STAU1, STIM1, STIP1, STK10, STK24, STK26, STK38L, STMN1, STMN2, STOM, STOML2, STRAP, STRN, STRN3, STT3A, STUB1, STX12, STX7, STXBP1, STXBP2, STXBP3, SUB1, SUCLA2, SUCLG1, SUCLG2, SUGT1, SULF2, SULT2B1, SUMF2, SUMO1, SUPT16H, SVEP1, SVIL, SWAP70, SYNCRIP, SYNGR2, SYNPO2, TAGLN, TAGLN2, TAOK3, TARDBP, TARS1, TARS2, TAX1BP3, TBC1D23, TBCA, TBCB, TBCD, TBCE, TCAF1, TCAF2, TCN2, TCP1, TES, TF, TFAM, TFPI2, TFRC, TGFB1, TGFB1I1, TGFB2, TGFB3, TGFBI, TGFBR3, TGM1, TGM2, TGM3, THBD, THBS1, THBS2, THBS3, THBS4, THG1L, THOP1, THRAP3, THSD4, TIA1, TIGAR, TIMM44, TIMM50, TIMM8A, TIMM9, TIMP1, TIMP2, TIMP3, TINAGL1, TIPRL, TJP1, TJP2, TKFC, TKT, TLL2, TLN1, TLN2, TM9SF2, TM9SF3, TMED1, TMED10, TMED4, TMED7, TMEM132A, TMEM33, TMEM43, TMPO, TMX1, TMX3, TMX4, TNC, TNFAIP6, TNFRSF12A, TNFRSF1A, TNFRSF1B, TNFRSF21, TNFRSF6B, TNPO1, TNPO2, TNPO3, TOM1, TOMM40, TOMM5, TOP2B, TOR1A, TOR1B, TP53BP1, TPD52, TPD52L2, TPI1, TPK1, TPM3, TPM4, TPMT, TPP1, TPP2, TPR, TRA2B, TRADD, TRAP1, TRAPPC3, TRAPPC8, TRIM25, TRIM28, TRIM29, TRIM56, TRIOBP, TRIP10, TRIP12, TRMT112, TRNT1, TRPS1, TSC22D2, TSG101, TSLIG1, TSLIG3A, TSLIG3B, TSN, TSPAN14, TSTD1, TTC27, TTLL12, TTR, TTYH2, TUBA4A, TUBB1, TUFM, TWF1, TWF2, TXN, TXNDC17, TXNL1, TXNRD1, TXNRD2, TYMS, U2AF2, UAP1, UBA1, UBA2, UBA3, UBA5, UBA6, UBE2D3, UBE2H, UBE2I, UBE2M, UBE2O, UBE2V2, UBE3A, UBFD1, UBQLN1, UBQLN2, UBR4, UCHL1, UCHL5, UFD1, UFL1, UGDH, UGGT1, UGP2, UMPS, UNC119B, UNC45A, UPF1, UPK3BL2, UROD, USO1, USP10, USP13, USP14, USP15, USP39, USP4, USP5, USP8, USP9X, UTRN, UXS1, VAMP7, VAPB, VASP, VAT1, VAT1L, VBP1, VCAN, VCL, VCP, VDAC1, VDAC2, VDAC3, VEGFA, VEGFC, VILL, VIM, VPS26A, VPS28, VPS29, VPS35, VPS36, VPS37B, VPS37C, VPS45, VPS4B, VRK1, VTA1, VTN, VWA5A, WARS1, WASF2, WASHC2C, WBP11, WDR11, WDR12, WDR26, WDR44, WDR48, WDR77, WDR91, WFDC1, WFDC2, WFS1, WRAP73, XDH, XPC, XPNPEP1, XPO1, XPO7, XPOT, XRCC6, XYLT2, YARS1, YBX1, YBX3, YES1, YIPF3, YIPF5, YKT6, YOD1, YTHDF3, YWHAB, YWHAE, YWHAH, YWHAQ, YWHAZ, ZC3H15, ZPR1, ZWILCH, ZYX
Column: mmc2.xlsx-Proteomic_database-Gene_Names; mmc2.xlsx-AEC_tot_vs_AEC_LPS_tot-Gene_Names; mmc2.xlsx-AEC_MV-free_vs_AEC_LPS_MV-free-Gene_Names; mmc2.xlsx-AEC_MV_vs_AEC_LPS_MV-Gene_Names; mmc2.xlsx-AEC_MV_vs_AEC_tot-Gene_Names; and 2 more

Genes (146): ACAN, ADAM10, ADAM19, ADAMTS3, ADAMTS7, AEBP1, AFP, ALB, ALDH1A3, ALDH1L2, AP1M2, APLP2, APP, AREG, CARS1, CCBE1, CD44, CDH11, CDH2, CEMIP, CHGA, CHL1, COL11A1, COL12A1, COL17A1, COL1A1, COL3A1, COL4A1, COL4A2, COL5A1, COL5A2, COL6A1, COL6A2, COL6A3, COL8A1, COPZ2, CPXM1, CSF1, CSPG4, CTBP2, CTSB, CTSC, DCN, DPT, EMILIN1, ENPP1, EPPK1, EPS15, ESM1, FAP, FBLN1, FBN1, FETUB, FGFR1, FKBP10, FMOD, FST, GC, GCLC, GCN1, GDF15, GFPT2, GLRX, GYG2, GYS1, HPX, HSP90B1, HSPG2, IFI30, IGFBP2, IGFBP4, IGFBP5, IL6, INPP4A, IPO8, ITGB3, ITIH2, ITIH3, KNG1, LAMA4, LAMB1, LAMC1, LAMC2, LDHAL6B, LDLR, LGALS1, LRP1, LTBP2, LUM, MANBA, MMP13, MMP2, MPZL1, MRC2, MRPS27, MXRA5, NEFH, NID1, NID2, NRP2, NUCB1, NUCKS1, OGN, PCK2, PCOLCE, PCOLCE2, PCSK1, PLEC, PLTP, PROCR, PROS1, PRP4K, PRSS35, PSME2, PTK7, PTPRK, PTX3, RAB8A, RBP4, SEMA7A, SERPINF1, SERPINF2, SERPINI1, SLC1A5, SOD3, SPON1, SQSTM1, SRGN, SRPX2, SUCLG1, SUGT1, SUPT16H, SVEP1, TARS2, TCAF2, TF, THBS3, TIMP1, TNFAIP6, TWF1, VAT1L, VCAN, VEGFA, VEGFC, WFDC1, ZWILCH
Column: mmc3.xlsx-MV_vs_TOT-Unnamed_1

Genes (121): ABCG2, AFAP1, AK3, ANXA3, ANXA4, ANXA7, AP2S1, APMAP, ATP5PF, ATP5PO, B4GALT1, BTN1A1, BZW2, C7, CAPNS1, CASP7, CCDC80, CCN3, CDH13, CEP55, CLEC3B, CLIP1, COL18A1, COXFA4, CPQ, CRTAC1, CSN2, CSRP2, CTSD, DAD1, DDX5, DHDH, DYNC2H1, EGFLAM, EIF4H, ELAVL1, ENPP5, EPCAM, ERMP1, F3, FBLN7, FGB, FIBIN, GAR1, GNG2, HDAC2, HDLBP, HHIPL2, HMGN3, IDH3B, IGF2, ITGA2, ITGB1, JCHAIN, LALBA, LBP, LPL, LPO, LRRC47, MFGE8, MGP, MMP28, MYADM, NCAM1, NDUFA2, NDUFC2, NEO1, NES, PAMR1, PARP1, PDCD6, PDLIM1, PFDN1, PIGR, PLCD1, PLP2, PON2, POSTN, PPT1, PRKAR1A, PRSS23, PSMA2, PSMA4, PSMB4, PSMB5, RAB18, RAB2A, RAB4B, RPL10A, RPL31, RPL34, RPL36, RPL7A, RPS13, RPS18, RPS25, RRAS2, S100A16, SEMA3A, SEMA3C, SLC12A2, SLC38A2, SLIT2, SLK, SNRPD3, SORT1, SPOCK1, SRSF9, SYNGR2, TGFB2, TGM2, THSD4, TIMP3, TINAGL1, TNC, TNFRSF12A, TSG101, TSPAN14, XDH, YBX1, YBX3
Column: mmc3.xlsx-MV_vs_TOT-Unnamed_5

Genes (396): A1BG, ABCE1, ACAT1, ADAM10, ADAM19, ADAM9, ADAMTS3, ADAMTS7, ADK, ADPGK, AEBP1, AFP, AHCYL2, AHSA1, ALB, ALDH1L2, AMPD2, ANP32A, ANXA5, ANXA6, AP1M2, AP2A1, APLP2, APOD, APP, ARF4, ARF6, ARL6IP5, ASNS, ATP1A1, ATP1B1, ATP5F1A, ATP5F1B, ATP6AP1, ATP6V0A1, ATP6V0D1, ATP6V1G1, B4GALT4, BAG6, BZW1, BZW2, C1R, CALD1, CAMK2D, CAND1, CANT1, CARHSP1, CBX3, CCBE1, CCT4, CCT5, CCT6A, CCT7, CD44, CDCP1, CEMIP, CKAP4, CLDN6, CLIC4, CLUH, CNNM3, COL15A1, COL17A1, COL1A1, COL5A1, COL5A2, COL6A1, COL6A2, COL6A3, COL8A1, COPA, COPB1, COPS2, COPZ2, CORO1C, CPXM1, CRIM1, CSF1, CSNK2A2, CTBP2, CTNND1, CTSK, CUL3, CYTH3, DAZAP1, DCN, DDOST, DDX1, DDX39B, DDX3X, DHRS1, DIP2B, DNASE1L1, DPT, DRG1, DRG2, DYNC1H1, ECE1, EEF1A2, EEF1G, EIF3M, EIF4A2, EIF4G2, EIF5B, EMG1, EMILIN1, ENPP1, EPM2AIP1, EPS15, ERBIN, ERGIC1, ESM1, ESYT1, ETHE1, F9, FAM120A, FAP, FASN, FBLN1, FBN1, FETUB, FHL2, FKBP7, FLII, FMOD, FST, GAN, GAR1, GBA1, GCNT3, GFPT2, GLIPR2, GLRX, GLS, GNAI2, GNAI3, GNAQ, GNB1, GP2, GPX8, GSPT1, GYG2, GYS1, H2AZ1, HABP2, HDAC2, HDGFL2, HEATR3, HHIPL2, HNRNPA3, HNRNPL, HNRNPM, HNRNPR, HSD17B4, HSP90AB1, HSP90B1, HSPA9, HSPB1, HSPD1, HSPH1, IARS1, IDH3A, IDH3G, IGFBP2, IGFBP3, IGFBP4, IL6, ILF3, ILK, IPO5, IPO7, ITGAV, ITGB3, ITIH1, ITIH2, ITIH3, KHDRBS1, KIF5B, KNG1, KPNB1, KRT78, KRT80, LAMA4, LARP1, LARS1, LDLR, LGALS1, LIPA, LMAN2, LRP1, LTBP2, LUM, LUZP1, MAP1A, MAP1B, MAP2K3, MAP4K4, MAPK3, MARS1, MATR3, MCM6, MCM7, METAP2, MFGE8, MGAT2, MLEC, MMP12, MMP13, MMP2, MMP9, MOV10, MPZL1, MRPS27, MXRA5, MYH10, MYH14, MYH9, MYO1D, MYPN, NAA15, NACA, NAMPT, NAP1L1, NAP1L4, NASP, NCEH1, NDNF, NDUFS1, NDUFV1, NEFH, NID1, NID2, NPTN, NRBP1, NSF, NT5C2, NT5E, NUCB1, OGN, P4HA1, PAICS, PAIP1, PAM, PAPSS2, PARP1, PARVA, PCBP2, PCK2, PCOLCE, PCOLCE2, PCSK1, PDCL3, PDHA1, PDHB, PDIA4, PFKL, PHGDH, PICALM, PITPNB, PLAU, PLEC, PLTP, PPFIBP1, PPP1R2, PPP2R5D, PRADC1, PRKAA1, PRMT1, PROS1, PRP4K, PRPS1, PRPS1L1, PRSS35, PSMC6, PSMD2, PSMD4, PSME2, PTX3, PURA, PYCR1, QSOX1, RAB15, RAB2B, RAB6A, RALY, RANBP1, RANGAP1, RAP2B, RBM39, RBP4, RNPS1, RPA1, RPL18, RPL22, RPL23, RPL27A, RPL3, RPL36, RPL36AL, RPL4, RPLP0, RPS11, RPS23, RPS25, RPS6, RPS8, RPS9, RRM1, RTRAF, RUVBL1, SAR1B, SARS1, SCFD1, SEC13, SEC22B, SEC23A, SEC23B, SEC23IP, SEC24A, SERBP1, SERPINA10, SERPINE2, SERPINH1, SERPINI1, SET, SETD3, SF3B3, SF3B4, SH3GL1, SKIC3, SLC1A5, SLC25A3, SLC25A4, SLC3A2, SNX5, SNX9, SPECC1L, SPON1, SQSTM1, SRGN, SRM, SRPX2, SRSF1, SRSF11, SRSF3, SRSF6, SRSF7, SRSF9, SSR4, ST13, STRN3, SUB1, SUCLG1, SUCLG2, SUGT1, SULT2B1, SUPT16H, SVEP1, TARS2, TCAF2, TCP1, THBS2, THBS3, TIMP1, TLN1, TMED10, TMED4, TMED7, TMX1, TNFAIP6, TRAP1, TRAPPC8, TRIM25, TSLIG3A, TUBA4A, TUFM, UBA3, UBA5, UBA6, UBE2M, UGDH, UMPS, UPK3BL2, USO1, VAPB, VCAN, VDAC1, VDAC2, VEGFA, VEGFC, VTN, VWA5A, WFDC1, XPO1, XPOT, YKT6
Column: mmc3.xlsx-MVfree_vs_TOT-Unnamed_1

Genes (167): ABHD14B, ACAA2, ACYP1, AGRN, AK2, AK3, AKR1A1, ALAD, ALCAM, ALDH9A1, APOH, ARPC5, ARSA, ARSB, ASAH1, ASIP, ASL, ASRGL1, ATAD1, ATIC, ATOX1, AXL, B3GNT7, BANF1, BLVRB, BTD, CASP7, CAST, CCN1, CCN3, CD46, CDH1, CIRBP, COL14A1, COL18A1, CPQ, CREBRF, CRYZ, CS, CST6, CTSC, CTSD, CTSH, CUTA, CXADR, CXCL16, DCTPP1, DLD, DNASE2, DNPEP, DSG2, EFNA5, EGFLAM, EML2, ENOPH1, EPCAM, ERAP1, FAHD2A, FBLN7, FKBP2, FKBP9, GAA, GALM, GALNS, GDI1, GFUS, GGH, GLA, GLO1, GLT8D1, GNPDA1, GNS, GOLGA1, GOT1, GOT2, GRN, GSS, GSTM3, GSTP1, HDHD2, HEBP2, HMGN3, IDI1, IDS, IGF2, IL1RN, IMPA1, IST1, LAMA5, LCN2, LGALS3BP, LIF, LRRC8A, LTA4H, MAN2B1, MANF, MDH1, ME1, MIF, MMP3, MRC2, NAGA, NCAM1, NEO1, NES, NHLRC3, NIPAL1, NIT1, NIT2, NMRAL1, NPEPL1, NRCAM, NTAN1, OXCT1, PAMR1, PARK7, PCDH1, PDE6D, PEPD, PFDN1, PHPT1, PLBD2, PPIB, PPIC, PPT1, PRSS23, PSMA2, PSMB1, PSMB5, PSMB8, PTGR1, PTK7, PTPRK, PVR, QDPR, RBMX, RIDA, RPS27A, S100A13, S100A16, SEMA3A, SERPINA5, SGSH, SLC12A2, SOD2, SORT1, SPINT1, SPOCK1, STX7, TGFB2, TGM2, THBD, THBS1, TIMP3, TINAGL1, TNC, TNFRSF12A, TNFRSF1A, TPI1, TXNDC17, UBE2I, USP39, WFDC2, YBX1, YBX3, YIPF3, YWHAQ
Column: mmc3.xlsx-MVfree_vs_TOT-Unnamed_5

Genes (153): ABRACL, ACTL6A, AFP, AK2, AKR1B1, ALAD, ALCAM, ALDH9A1, ARSA, ARSB, ASL, ASRGL1, AXL, BLVRB, BMP1, BTD, CCBE1, CD109, CD46, CDH1, CDH2, COL2A1, COL4A2, COL4A3, COL7A1, COTL1, CRYZ, CS, CSAD, CSPG4, CTH, CTSB, CTSC, CTSZ, CUTA, CXCL16, DCBLD2, DCTPP1, DDB1, DDX21, DLD, DNPEP, DPP3, DSG2, ELP1, ENOPH1, EPCAM, ERAP1, FAHD2A, FAM3C, FH, FKBP1A, FKBP9, FLRT3, GALM, GCLC, GFUS, GGCT, GGH, GLO1, GLUD1, GNPDA1, GNS, GOT1, GOT2, GPI, GRN, GSR, GSS, GSTM3, HADH, HDHD2, HEBP2, HPX, IDS, IFI30, IMPA1, INPP4A, KIF3A, KRT79, L1CAM, LAMC1, LDHA, LDHAL6B, LDHB, LDLR, LGALS3BP, LIF, LOXL3, LRRC8A, LTA4H, MAN2B1, MANF, MDH1, ME1, METRNL, MICAL1, MIF, MMP3, MRC2, NAGA, NAGLU, NAXD, NHLRC3, NIPAL1, NIT1, NMRAL1, NPEPL1, NRCAM, NTAN1, OXCT1, PARK7, PCDH1, PEPD, PGAM2, PGP, PPIB, PPIE, PPIH, PRDX6, PROCR, PTGR1, PTK7, PTPRK, PVR, PYGL, QDPR, RAB8A, REXO2, RIDA, SDF2L1, SELENBP1, SEMA7A, SERPINF1, SERPINF2, SGSH, SH3BGRL, SOD3, TCAF2, TF, THBD, THBS3, TNFRSF6B, TPI1, TSC22D2, TSLIG1, TXNRD1, UBE2I, USP39, VCAN, YIPF3, YWHAB, YWHAZ
Column: mmc3.xlsx-MV_vs_MVfree-Unnamed_1

Genes (445): ABCF1, ABR, ACAD8, ACAT1, ACTR1A, ADAMTS3, AGPAT1, AIF1L, ALDH6A1, ANP32A, ANP32E, ANXA11, ANXA3, ANXA4, ANXA5, ANXA6, ANXA7, AP1B1, AP1G1, AP2A1, AP2B1, AP2S1, AP3M1, APLP2, APMAP, APP, ARF4, ARF6, ARFGAP3, ARHGAP17, ARL6IP5, ATL3, ATP1A1, ATP1B1, ATP2A2, ATP5F1A, ATP5F1B, ATP5PB, ATP5PD, ATP5PF, ATP5PO, ATP6AP2, ATP6V0A1, ATP6V1A, ATP6V1B2, ATP6V1G1, B4GALT1, B4GALT4, BAG6, BSG, BTN1A1, BZW2, C7, CALD1, CAMK2D, CAND1, CANX, CAPZA2, CARHSP1, CCAR2, CCDC80, CCL20, CCT3, CCT4, CCT5, CCT7, CCT8, CD9, CDC42, CDH13, CEMIP, CFAP210, CHMP1A, CHST14, CKAP4, CLDN6, CLEC3B, CLIC4, CLIC5, CLIP1, CLTC, CLUH, CNDP2, CNN3, COPA, COPB1, COPG2, COPS2, COPZ1, CORO1C, COXFA4, CPNE1, CPNE3, CRABP2, CSN2, CSNK2A1, CSNK2B, CTNNB1, CTNND1, CTTNBP2NL, CUL3, CYFIP1, DAD1, DAZAP1, DCTN1, DDOST, DDX1, DDX17, DDX39B, DDX3X, DDX5, DIAPH1, DIP2B, DNAJA2, DNAJC3, DNASE1L1, DNM2, DOHH, DPP9, DRG1, DRG2, DTYMK, DYNC1H1, DYNC1I2, ECE1, EDIL3, EEF1A2, EEF1G, EEF2, EFEMP1, EFEMP2, EIF2S1, EIF2S3, EIF3M, EIF4A2, EIF4H, EML4, EPHB4, EPM2AIP1, EPS15, ERBIN, ESYT1, ESYT2, ETHE1, F3, FAM114A1, FAM120A, FGB, FHL2, FIBIN, FKBP11, FLII, FMR1, FST, G6PD, GAN, GAR1, GBE1, GCNT3, GLIPR2, GLS, GMDS, GNAI2, GNAI3, GNAQ, GNB1, GNG2, GP2, GPS1, H2AZ1, HDAC2, HDGFL2, HDLBP, HECTD1, HHIPL2, HNRNPA3, HNRNPM, HNRNPR, HP1BP3, HSP90AB1, HSPA13, HSPA9, IARS1, IDUA, IGF2BP2, IGF2BP3, ILF2, ILF3, INF2, IQGAP1, ITGA1, ITGA2, ITGAV, ITGB1, ITGB4, JCHAIN, KHDRBS1, KIF23, KIF5B, KPNA2, KPNA3, KPNA6, LARP1, LBP, LGALS3, LIPA, LPL, LRRFIP1, LRRFIP2, LY96, MAP1B, MAP2K1, MAP2K3, MAP4K4, MAPK3, MBNL3, MCFD2, MCM4, MEMO1, MFGE8, MGP, MINPP1, MMP12, MMP28, MOB1B, MOV10, MRI1, MUC1, MYH10, MYH14, MYH9, MYO1C, MYO1D, MYO3B, MYPN, NAA15, NACA, NAMPT, NAP1L1, NAP1L4, NASP, NCEH1, NCKAP1, NDUFB10, NDUFV1, NEU1, NIBAN2, NMT1, NPLOC4, NPTN, NRAS, NRDC, NSF, NT5C2, NT5E, NUDC, OGA, OSBP2, P4HA1, P4HA2, PABPC4, PAICS, PAM, PAPSS2, PARP1, PCBP2, PDCD10, PDCD6, PDHA1, PDHB, PDIA4, PDIA6, PFKL, PFKM, PHB2, PHGDH, PICALM, PIGR, PITPNB, PKP2, PLAA, PLAT, PLIN3, PLP2, PLXNA2, PON2, POSTN, PPFIBP1, PPIL3, PPP1R2, PRADC1, PRKAA1, PRMT1, PRPS1L1, PSMC2, PSMC3, PSMC4, PSMC6, PSMD11, PSMD12, PSMD13, PSMD2, PSMD3, PSMD5, PSMD7, PSME1, PTBP1, PURA, PURB, RAB15, RAB18, RAB2A, RAB2B, RAB4B, RAB5A, RAB6A, RAC1, RAP2B, RBM8A, RHOC, RND3, RPA1, RPL10A, RPL18, RPL22, RPL23, RPL24, RPL26L1, RPL27, RPL27A, RPL28, RPL3, RPL31, RPL34, RPL36, RPL36AL, RPL4, RPLP0, RPLP2, RPS11, RPS13, RPS18, RPS2, RPS23, RPS25, RPS27L, RPS28, RPS3, RPS5, RPS6, RPS8, RPS9, RRAS2, RRM1, RTRAF, RUVBL1, RUVBL2, S100A14, SAR1A, SAR1B, SCRN3, SEC13, SEC16A, SEC22B, SEC23B, SEC24C, SEC24D, SENP3, SEPTIN2, SEPTIN5, SEPTIN7, SERBP1, SERPINA10, SERPINB5, SERPINE2, SERPINH1, SET, SF3B3, SF3B4, SFXN1, SLC12A2, SLC25A11, SLC25A3, SLC25A4, SLC38A2, SLC3A2, SLIT2, SNAP23, SND1, SNRNP200, SNRPA1, SNRPD1, SNX1, SNX3, SNX5, SNX9, SPOCK2, SPTBN1, SRI, SRP54, SRSF1, SRSF3, SRSF6, SRSF9, SSR4, ST13, STK26, STRAP, STUB1, STXBP2, SUB1, SUGT1, SULF2, SULT2B1, SYNGR2, TCP1, TGFB1I1, TGFBR3, TGM2, THSD4, TIMP3, TJP2, TMED10, TMX1, TNPO1, TRAP1, TRIM29, TSPAN14, TUBB1, U2AF2, UBA3, UBA6, UBE2M, UGDH, UNC119B, UPK3BL2, USO1, USP9X, VASP, VAT1, VDAC1, VDAC2, VPS4B, XDH, YKT6
Column: mmc3.xlsx-MV_vs_MVfree-Unnamed_5

Genes (14): ADIPOQ, CDH6, CLEC3B, LUC7L3, MCM6, MOV10, MPZL1, PRPS1, PRSS35, SEC23A, SFN, SLIT2, TES, THOP1
Column: mmc3.xlsx-LPS_TOT-Unnamed_1

Genes (7): AREG, CEP55, IL6, KRT23, KRT4, KRT80, STX12
Column: mmc3.xlsx-LPS_TOT-Unnamed_5

Genes (80): ABRACL, ALB, ASIP, B2M, BLVRB, BPNT1, BROX, C1QBP, CAPN2, CCT3, CCT8, CFL2, CIRBP, COPE, CPQ, CTH, DHRS11, DYNC1LI2, EEF1E1, ELOB, ENAH, FBLIM1, FKBP2, FLNB, GLB1, GLRX3, GPC4, HPX, HSPA13, IGFBP3, IGFBP4, KPNB1, LAMA3, LCP1, LUM, LXN, MANF, MAPRE1, MICAL1, MTAP, NPC2, NQO1, P4HA1, PFDN1, PGLS, PLOD2, PLS3, PPID, PPIE, PSAP, PSME1, RPL21, RPL36AL, RSU1, S100A10, S100A13, S100A4, SDF4, SERPINB1, SERPINE1, SERPINE2, SERPINF1, SERPING1, SERPINI1, SF3A1, SHISA4, SLC39A10, TF, THBS2, TLN1, TLN2, TNC, TNFRSF12A, TNFRSF6B, TPR, TSPAN14, UAP1, VBP1, VCL, VIM
Column: mmc3.xlsx-LPS_Mvfree-Unnamed_1

Genes (31): ABCE1, B4GALT4, COL17A1, CTSK, CTTNBP2NL, DYNC1I2, GNAQ, HBEGF, HECTD1, HSPA12A, KIF3A, LYPD3, MEMO1, MMP9, MUC1, MYO3B, NCKAP1, NUDC, PDHA1, PICALM, PRPS1L1, PTX3, RPL22, SEC24C, SERBP1, SET, SLC1A5, SNRNP70, SULF2, SVEP1, TSLIG1
Column: mmc3.xlsx-LPS_Mvfree-Unnamed_5

Genes (11): CD46, CDH13, CHL1, COL15A1, CYFIP2, GIPC1, MECR, MGP, TMED1, USP4, WFDC1
Column: mmc3.xlsx-LPS_MV-Unnamed_1

Genes (95): ABRACL, ADAM19, AK2, AKR1B1, AREG, ARHGDIA, ARPC5, ASRGL1, ATOX1, B3GAT3, BMP1, CANT1, CAPZA2, CDA, COPE, COTL1, CPSF6, CRABP2, CRMP1, CTSC, CTSL, CTSZ, DNPEP, DPP3, DYNLRB1, EPPK1, ERAP1, EXOSC5, FAM3C, FKBP4, FMOD, GFPT1, GLO1, GLRX3, GSPT1, GSS, HEBP2, HTRA1, IDH2, IFI30, IMPA1, INHBA, KPNA1, KPNA2, LAMC1, LCP1, LGALS1, LGALS3, METRNL, MMP12, MMP13, MMP3, MYO1A, NAGK, NAGLU, NEDD8, NHLRC2, NHLRC3, NUDC, OTUB1, OXSR1, PAFAH1B2, PARK7, PDHA1, PGRMC2, PPID, PPP2R1B, PRDX2, PRDX6, PROCR, PSAT1, PTK7, PTPRK, PTX3, PVR, RAB25, RARRES2, SEMA7A, SEPTIN2, SERPINF1, SGSH, SNRPF, SNU13, ST14, SUCLG1, TAX1BP3, TBCB, TES, TNFRSF6B, TOM1, TSLIG1, TWF1, UBE2I, YWHAB, YWHAH
Column: mmc3.xlsx-LPS_MV-Unnamed_5

Paper: PMC13571665
